Gene lists read by software from the paper's tables and supplementary files (Rummagene). Names were converted to human gene symbols, whatever the organism studied; row order is not kept.

Genes (14): NOTCH2 CD44 HTATIP2 FN1 CCN4 CA9 PROM2 LIF ADAM19 SOX9 ST3GAL6 SFRP1 SMAD3 SNAI2
Column: oncotarget-05-8355.pdf-3-Table_1_Can_by_ARID3B_i

Genes (26): FRMD4A EMP1 LRRC17 PROM2 ANK1 CENPU NLGN1 SFRP1 COL1A2 COL1A1 CA9 SLC8A1 LGR5 EGR3 COL8A1 ADAMTSL3 FRMD3 CCN4 SORBS1 CPM AGR2 COL6A3 SLC14A1 DOCK4 RGCC FN1
Column: oncotarget-05-8355-s001.pdf-1-Unnamed_0
Caption: between 18-39d (when all the SKOV3IP-ARID3BFL injected mice had died) is shown in Supplemental **Figure 1**

Paper: PMC4226688
